Paper: PMC12148930 (part 4 of 4)
Source: Rummagene, which extracts columns of genes from supplementary tables. Genes are given as human symbols even where the study used another organism, and not in the table's order.

Column: 41593_2025_1943_MOESM11_ESM.xlsx-ExtendedDataFig_1j-Gene_symbol
Genes (174): ABCC8, ABL2, ADCY1, ADCY3, AIF1L, AKAP11, ALDH3B1, APAF1, ARHGEF40, ATF5, ATG10, ATG13, ATXN3, BMF, BORA, BTN3A3, CCAR1, CCDC77, CDC27, CELF1, CELF3, CEP290, CERT1, CHCHD6, CHST10, CLHC1, CLK2, CMC2, COBLL1, CSPP1, DAG1, DBN1, DCLRE1C, DDX41, DEPDC5, DHDH, DHRS11, DYRK1A, EED, EIF4G1, ELMO2, ENOX2, ERCC8, ESRRG, ETF1, EXO5, FOXN3, FPGT, GALNT11, GCNT1, GIT2, GPR180, GPRASP3, GRB10, GUK1, HELB, HES4, HSPBP1, IFI44, IFT80, IL17RA, IQSEC2, JMJD7-PLA2G4B, KATNIP, KCTD9, KIAA1549, KIAA1671, LCORL, LIMK2, LYPLAL1, MARK2, MCM9, MECR, MEGF11, MGAT5B, MPI, MRRF, MSRB3, MYLK, NAA60, NDUFAF6, NECAB2, NEURL4, NME6, NRIP1, NUDT8, OSBPL6, OSGEPL1, PDCD6, PDE4DIP, PDXK, PGM3, PLEKHG3, PMF1, POGLUT1, PPP2R2B, PRDM2, PRPS2, PSMD2, RAD51AP1, RANBP2, RBM12B, RFT1, RHOT1, RHOT2, RNF121, RNF44, RTN2, RWDD2B, SAMD9L, SGCE, SH2B1, SH3BP2, SIRT2, SLC12A4, SLC25A29, SLC2A11, SLC4A7, SLCO1A2, SMAD9, SMG7, SNRPN, SNTG2, SPAG16, SPAG8, SPTLC1, SRRM1, STIMATE, SUPT20H, TBL1XR1, TC2N, TGFBR2, THAP5, TLE3, TM2D1, TMEM178A, TMEM218, TMEM33, TMLHE, TNRC6A, TOP3B, TRIM46, TRMU, TSNARE1, TSNAXIP1, TTPA, UBE2C, UBE2T, UBE3A, UBXN11, UNC45A, UNC5D, USP16, VEZT, WDR83, XIAP, YDJC, ZC3H14, ZKSCAN5, ZNF214, ZNF248, ZNF30, ZNF334, ZNF415, ZNF419, ZNF484, ZNF519, ZNF567, ZNF655, ZNF7, ZNF706, ZNF875, ZNF92, ZSCAN5A
